Paper: PMC4285081
Gene lists read by software from the paper's tables and supplementary files (Rummagene). Names were converted to human gene symbols, whatever the organism studied; row order is not kept.

Column: chest_147_1_46.nxml--Cytokine_pg_mL
Caption: qPCR PPM had higher levels of IL-1β and TNF-α and lower levels of CCL13 (**Table 2**)  Cytokine Levels According to Whether There Was a Pathogen-Specific Bacterial 16S qPCR PPM DetectedIL-1βIL-5IL-6IL-8IL-10TNF-αTNFRICCL2CCL3CCL4CCL5CCL13CCL17CXCL10
Genes (10): CCL2 CCL5 IL6 CCL17 IL5 IL10 CCL13 CCL3 CCL4 CXCL10
